Gene lists read by software from the paper's tables and supplementary files (Rummagene). Names were converted to human gene symbols, whatever the organism studied; row order is not kept.

Genes (8): GSTM1, BOLA2, HPR, APOBEC3B, KANSL1, UGT2B17, ORM1, HERC2
Column: v319.xml-Table_2-Gene_locus

Paper: PMC10329998
